Source: Rummagene, which extracts columns of genes from supplementary tables. Genes are given as human symbols even where the study used another organism, and not in the table's order.

Genes (9): HECW1, HECW2, ITCH, NEDD4, NEDD4L, SMURF1, SMURF2, WWP1, WWP2
Column: jcbn-50-23.nxml--Unnamed_0
Caption: have conserved PPXY sequences that are known binding motifs for the WW domain(7,8,14,126) (Fig. **3**)  NEDD family proteinsNEDD4-1NEDD4-2AIP5AIP2AIP4NEDL1NEDL2

Genes (7): HECW1, HECW2, ITCH, NEDD4, NEDD4L, WWP1, WWP2
Column: jcbn-50-23.nxml--Other_name
Caption: have conserved PPXY sequences that are known binding motifs for the WW domain(7,8,14,126) (Fig. **3**)  NEDD family proteinsNEDD4-1NEDD4-2AIP5AIP2AIP4NEDL1NEDL2

Paper: PMC3246179
